Source: Rummagene, which extracts columns of genes from supplementary tables. Genes are given as human symbols even where the study used another organism, and not in the table's order.

Genes (2220): AAAS AAMP AARS2 ABCB7 ABCE1 ABCF1 ABI1 ABL1 ABLIM3 ABR ACACA ACAD9 ACIN1 ACLY ACO2 ACOT7 ACOX1 ACSL3 ACSL4 ACTB ACTG1 ACTL6A ACTN4 ACTR10 ACTR1A ACTR2 ACTR3 ACTR5 ACTR6 ACTR8 ADAR ADCY1 ADIPOR1 ADNP ADPGK ADRM1 ADSL AFDN AFF1 AFF2 AFG3L2 AGO2 AGPAT1 AHCTF1 AHCY AHCYL1 AHR AIFM1 AIP AJUBA AKT1 AKT2 ALAS1 ALDH18A1 ALDOA ALG5 ALYREF AMBRA1 AMD1 AMOTL2 ANAPC15 ANAPC4 ANAPC5 ANKRD11 ANKRD17 ANLN ANP32A ANP32B AP1B1 AP1G1 AP1S1 AP2A2 AP2M1 AP2S1 APC API5 AR ARCN1 ARF1 ARF4 ARF5 ARF6 ARGLU1 ARHGAP1 ARHGAP11A ARHGAP17 ARHGAP21 ARHGAP29 ARHGAP35 ARHGAP45 ARHGAP5 ARHGEF12 ARHGEF28 ARHGEF7 ARID1A ARID1B ARID2 ARID3A ARID4A ARID4B ARIH1 ARIH2 ARL8B ARNT ARPC2 ARPC4 ARPP19 ASAP1 ASAP2 ASCC3 ASCL1 ASF1A ASF1B ASH1L ASH2L ASNS ASPM ASXL1 ATAD3A ATF4 ATF7IP ATG5 ATL2 ATM ATOX1 ATP13A3 ATP1A1 ATP1B3 ATP2A2 ATP2B1 ATP6AP1 ATP6V0A1 ATP6V0A2 ATP6V0B ATP6V0C ATP6V0D1 ATP6V1A ATP6V1B2 ATP6V1H ATR ATRN ATRX ATXN2L ATXN7 AUP1 AURKA AURKB AVEN AXIN1 AZIN1 B4GALT5 BAG6 BAMBI BAP1 BARD1 BAZ1A BAZ1B BAZ2A BCAR1 BCAR3 BCAS2 BCCIP BCL2 BCL2L1 BCL2L10 BCL6 BCL9L BCLAF1 BCOR BCR BCS1L BDP1 BECN1 BICRA BIRC2 BIRC5 BIRC6 BLM BMI1 BMPR1A BMPR2 BNC2 BOP1 BPTF BRAF BRAP BRCA1 BRCA2 BRD1 BRD2 BRD3 BRD4 BRD7 BRD8 BRD9 BRF1 BRIX1 BRK1 BRPF1 BSG BTAF1 BTF3 BUB1 BUB1B BUB3 BUD13 C19orf53 C1QBP C21orf58 C3orf38 CAB39 CAD CALHM3 CAND1 CAP1 CAPRIN1 CAPZB CARHSP1 CARM1 CASP8 CASZ1 CBFB CBL CBLL1 CCAR1 CCDC22 CCDC51 CCDC6 CCNA2 CCNB1 CCND1 CCND2 CCND3 CCNE1 CCNE2 CCNF CCNG1 CCNI CCNK CCNL1 CCNT1 CCS CCSAP CCT3 CCT4 CCT5 CCT6A CD151 CD44 CDC16 CDC23 CDC25A CDC25B CDC26 CDC37 CDC40 CDC42 CDC7 CDCA5 CDH2 CDIPT CDK1 CDK12 CDK13 CDK2 CDK4 CDK6 CDKN1A CDKN1B CDKN2AIP CDKN2C CDX2 CDYL CEACAM7 CEBPA CEBPB CEBPE CEBPZ CELF1 CENPA CENPC CENPE CENPF CENPH CENPI CENPT CENPW CEP120 CEP192 CEP55 CEP57 CEP78 CFL1 CFLAR CHAF1A CHAMP1 CHCHD2 CHCHD3 CHD1 CHD2 CHD4 CHD6 CHD7 CHD8 CHEK1 CHEK2 CHERP CHKA CHMP2A CHMP3 CHMP6 CHMP7 CHTF18 CHTOP CHUK CIC CISH CIT CKAP2 CKAP5 CKS1B CLCN7 CLINT1 CLK3 CLNS1A CLPB CLPP CLPX CLSPN CLTC CLUH CMIP CMPK1 CMTR1 CNBP CNGB3 CNOT10 CNOT3 CNOT4 CNOT7 CNOT8 CNOT9 COG1 COG5 COG7 COL1A1 COMMD10 COMT COPA COPB1 COPB2 COPE COPG1 COPS2 COPS3 COPS4 COPS5 COPS6 COPS7A COPS8 COPZ1 COQ10B CORO1C COX11 COX4I1 COX5B COX7A2L COX7C CPD CPSF1 CPSF4 CPSF7 CRAMP1 CRB3 CREB1 CREBBP CRK CRKL CRLS1 CRTC3 CRYAB CS CSDE1 CSE1L CSF2RB CSK CSNK1A1 CSNK1D CSNK2A1 CSNK2A2 CSNK2B CSTF2 CSTF2T CSTF3 CTBP1 CTBP2 CTCF CTDNEP1 CTDP1 CTDSP1 CTDSPL2 CTNNB1 CTNNBL1 CTNND1 CTR9 CTSL CTU2 CUL1 CUL2 CUL3 CUL4A CUL4B CUL5 CUX1 CWC22 CXXC1 CYB5B CYB5R4 CYC1 CYLD CYP2B6 DACH1 DAXX DAZAP1 DBF4 DCAF5 DCAF7 DCHS2 DCK DCPS DCTN1 DCTN3 DCTN6 DDA1 DDB1 DDI2 DDX17 DDX18 DDX19A DDX21 DDX23 DDX24 DDX27 DDX39A DDX39B DDX3X DDX41 DDX42 DDX46 DDX5 DDX51 DDX54 DDX6 DEK DENR DEPDC5 DET1 DGCR8 DGKD DHODH DHPS DHX30 DHX33 DHX36 DHX38 DHX9 DIAPH2 DIAPH3 DICER1 DIDO1 DIMT1 DIS3 DKC1 DLAT DLD DLG5 DLGAP5 DLST DMAP1 DMTF1 DMXL1 DNAAF5 DNAJA2 DNAJA3 DNAJC11 DNAJC19 DNAJC4 DNAJC7 DNM1L DNM2 DNMT3L DOCK5 DPF2 DPY30 DR1 DROSHA DUSP10 DUSP4 DYNC1I2 DYNLRB1 DYRK1A E2F1 E2F2 E2F3 E2F4 E2F7 EAF1 EAF2 EBF1 ECHS1 ECT2 EDC4 EDF1 EED EEF1A1 EEF1G EGFR EGLN1 EHBP1 EHF EHMT1 EHMT2 EIF1 EIF2AK1 EIF2AK2 EIF2AK4 EIF2B2 EIF2B3 EIF2B4 EIF2B5 EIF2S3 EIF3A EIF3B EIF3D EIF3E EIF3F EIF3G EIF3H EIF3J EIF3L EIF3M EIF4A1 EIF4A3 EIF4E EIF4E2 EIF4G1 EIF4G2 EIF4H EIF5 EIF5A EIF6 EIPR1 ELANE ELAVL1 ELF1 ELF2 ELK3 ELL ELOB ELOF1 ELP4 ELP5 EMC7 ENAM ENO1 ENSA ENY2 EP300 EP400 EPAS1 EPB41L2 EPC2 EPHA2 EPS8L1 ERBB2 ERBB3 ERCC2 ERH ERP44 ESCO1 ESF1 ESR1 ESRP1 ESRRA ESYT1 ETS1 ETV3 ETV5 ETV6 EWSR1 EXOC8 EXOSC1 EXOSC5 EXOSC6 EXOSC8 EZH2 EZR FADD FAM120A FAM53C FANCA FANCD2 FANCI FANCM FASN FASTKD5 FAU FBXL5 FBXO11 FBXO42 FBXO5 FBXW11 FBXW7 FCHO2 FDPS FECH FERMT1 FERMT2 FGFR1 FGFR2 FGFR3 FHL2 FIBP FIG4 FIP1L1 FKBP1A FLI1 FLII FLT3 FLVCR1 FNBP4 FNDC3B FNIP1 FNTA FOCAD FOSL1 FOSL2 FOXA1 FOXA2 FOXF1 FOXK1 FOXM1 FOXP1 FOXP4 FOXR2 FRS2 FRYL FTO FTSJ3 FUBP1 FURIN FUS FXN FXR1 FZD5 G3BP1 G6PD GAB1 GAB2 GAB3 GABPB1 GAK GAN GAPDH GAR1 GART GATA2 GATA3 GATA6 GATAD2A GATAD2B GBF1 GCLC GCN1 GEMIN5 GGH GGPS1 GH1 GINS1 GINS2 GIT1 GLB1L3 GLE1 GLI1 GLIS3 GLS GLUL GMEB1 GMNN GNA11 GNA13 GNAI2 GNB1 GNB2 GNG5 GNL2 GNL3L GOLGA7 GORASP2 GOT1 GOT2 GPATCH1 GPI GPN3 GPS1 GPS2 GPX4 GRAP2 GRB2 GRHL2 GRK2 GRPEL1 GRSF1 GSE1 GSK3A GSK3B GSPT1 GSX2 GTF2F1 GTF2H5 GTF2I GTF2IRD1 GTF3A GTF3C1 GTF3C2 GTF3C3 GTPBP10 GTSE1 GUK1 HACE1 HADHB HAND2 HARS2 HAT1 HAUS1 HAUS2 HAUS3 HAUS6 HAX1 HBS1L HCCS HDAC1 HDAC2 HDAC3 HDAC4 HDAC7 HEATR1 HECTD1 HELZ HEPACAM HERC6 HERPUD1 HGS HIC1 HIF1A HIF1AN HIKESHI HIRA HIVEP2 HK2 HM13 HMG20A HMGB1 HMMR HMX3 HNF1A HNF1B HNF4A HNF4G HNRNPA1 HNRNPA2B1 HNRNPA3 HNRNPC HNRNPD HNRNPDL HNRNPF HNRNPH1 HNRNPK HNRNPL HNRNPM HNRNPR HNRNPU HNRNPUL1 HOXB13 HRAS HS2ST1 HSD17B10 HSD17B12 HSF1 HSP90AB1 HSP90B1 HSPA14 HSPA4 HSPA8 HSPA9 HSPD1 HSPE1 HTATSF1 HTRA2 HTT HUS1 HUWE1 HYKK HYOU1 IARS2 ICE2 IDH3A IER3IP1 IFNAR1 IGBP1 IGF1R IK IKBKB IKZF1 IKZF2 IKZF3 ILF2 ILF3 ILK IMMT IMP4 IMPDH2 INCENP ING2 ING3 INO80 INO80B INO80D INPP5A INPPL1 INSR INTS12 INTS6L INTS7 INTS8 INTS9 IPO11 IPO13 IPO4 IPO5 IPO7 IPO9 IQGAP1 IQGAP3 IREB2 IRF2 IRF2BP2 IRF4 IRF6 IRF8 IRS1 IRS2 IRS4 IRX5 ISCA1 ISCA2 ISG15 IST1 ISY1 ITCH ITGA3 ITGAV ITGB1 ITGB3 ITGB5 JADE2 JADE3 JAK1 JAK3 JDP2 JMJD1C JOSD1 JUN JUNB JUP KANSL1 KANSL3 KAT2A KAT6A KAT7 KAT8 KATNB1 KAZN KBTBD2 KCMF1 KCTD10 KCTD5 KCTD8 KDM1A KDM2A KDM2B KDM3B KDM4A KDM5C KDM6A KDM7A KEAP1 KHDRBS1 KHSRP KIDINS220 KIF11 KIF14 KIF15 KIF18A KIF18B KIF20A KIF20B KIF22 KIF23 KIF2A KIF2C KIF4A KIFC1 KIRREL1 KIT KLB KLF16 KLF5 KLF6 KLHDC3 KLHL20 KLHL7 KLHL9 KMT2A KMT2B KMT2C KMT2D KMT2E KMT5B KNL1 KNTC1 KPNA2 KPNA4 KPNA6 KPNB1 KRAS KRR1 KRT18 KRTCAP2 L3MBTL3 LAMA3 LAMTOR2 LARP1 LARP4 LARP4B LARP7 LAS1L LASP1 LATS2 LCMT1 LCOR LDB1 LDHA LDLRAP1 LEF1 LEMD3 LENG8 LEO1 LIFR LIG1 LIMD1 LIN52 LLGL2 LMNA LMNB1 LMO2 LMX1B LONP1 LPAR1 LRP8 LRPPRC LSM10 LSM12 LSM3 LSM6 LSM7 LTBP4 LTV1 LUC7L2 MAD1L1 MAD2L2 MAEA MAF MAF1 MAGEA6 MAGOH MAGOHB MALT1 MAML2 MAP2K1 MAP2K3 MAP3K1 MAP3K2 MAP3K4 MAP3K7 MAP4K4 MAP7D1 MAPK1 MAPK14 MAPK6 MAPKAP1 MAPKAPK2 MAPRE1 MARF1 MARK2 MARK3 MAST2 MASTL MAT2A MATR3 MAU2 MAX MBD2 MBD3 MBD6 MBNL1 MBTD1 MCEMP1 MCL1 MCM10 MCM2 MCM3AP MCM4 MCM7 MCRS1 MDC1 MDH2 MDM2 MDM4 MDN1 MEAF6 MECOM MED1 MED10 MED11 MED12 MED13 MED13L MED14 MED15 MED16 MED19 MED20 MED22 MED23 MED24 MED25 MED26 MED28 MED30 MED7 MED8 MED9 MEF2C MEF2D MEIS2 MELK MEN1 MET METAP1 METAP2 METTL3 MGA MIB1 MIDN MIOS MITF MLLT1 MLLT10 MLST8 MMGT1 MMP19 MMS22L MNT MORF4L1 MPHOSPH10 MPHOSPH8 MPRIP MRGBP MRPL1 MRPL10 MRPL11 MRPL12 MRPL13 MRPL15 MRPL17 MRPL18 MRPL19 MRPL20 MRPL21 MRPL22 MRPL24 MRPL3 MRPL32 MRPL34 MRPL35 MRPL37 MRPL38 MRPL39 MRPL4 MRPL40 MRPL52 MRPL58 MRPL9 MRPS10 MRPS11 MRPS14 MRPS15 MRPS17 MRPS18C MRPS2 MRPS22 MRPS23 MRPS24 MRPS28 MRPS31 MRPS33 MRPS34 MRPS5 MRPS9 MRTO4 MSI2 MSN MTA2 MTCH2 MTF2 MTHFD1 MTMR9 MTO1 MTOR MTRF1L MVD MYB MYBBP1A MYBL1 MYBL2 MYC MYCN MYH9 MYL12B MYL6 MYO10 MYO9A MYO9B MYOD1 NAA10 NAA15 NAA25 NAA30 NAA35 NAA50 NABP2 NACA NACA2 NACC1 NAE1 NAF1 NAMPT NANS NAPA NARS2 NASP NAT10 NAV2 NCAPD3 NCAPG2 NCBP1 NCBP2 NCKAP1 NCOA2 NCOA3 NCOA4 NCOA5 NCOA6 NCOR1 NCOR2 NCSTN NDC1 NDC80 NDUFA10 NDUFA11 NDUFA13 NDUFA2 NDUFA5 NDUFA6 NDUFA8 NDUFA9 NDUFAB1 NDUFAF5 NDUFB5 NDUFB7 NDUFS1 NDUFS2 NDUFS5 NDUFS7 NDUFS8 NDUFV1 NDUFV2 NEDD1 NEDD4L NEDD8 NEK1 NELFB NELFE NEMF NEUROD1 NF1 NF2 NFAT5 NFATC2 NFE2L1 NFE2L2 NFIB NFIC NFIX NFKB1 NFKB2 NFRKB NFS1 NFU1 NFYA NFYB NIFK NIP7 NIPBL NKAP NKTR NLE1 NMT1 NOB1 NOC2L NOC4L NOL6 NOL7 NOL8 NOLC1 NOM1 NONO NOP2 NOP53 NOP58 NOP9 NOSIP NPAT NPC1 NPEPPS NPLOC4 NPM1 NR1H2 NR2F2 NRAS NRBP1 NRF1 NRK NSD1 NSD2 NSD3 NSF NSL1 NSMCE1 NSMCE3 NSMCE4A NUCLEOLIN NUDC NUMA1 NUP133 NUP155 NUP160 NUP205 NUP214 NUP35 NUP43 NUP50 NUP54 NUP58 NUP85 NUP93 NUP98 NXF1 NXT1 ODC1 OGDH OGT OIP5 OPA1 OR13G1 OR51V1 ORC1 ORC6 OSER1 OSGEP OSTC OTUB1 OTUD5 OXA1L PABPC1 PABPC4 PABPN1 PAFAH1B1 PAICS PAK1IP1 PAK2 PALB2 PAM16 PAN3 PAPOLA PARD3 PARD6B PARL PARN PASD1 PAWR PAX5 PAX8 PAXBP1 PBRM1 PBX1 PCBP1 PCBP2 PCGF3 PCM1 PCNA PCNT PDAP1 PDCD10 PDCD11 PDCD5 PDCD6 PDCD6IP PDE7A PDGFRA PDHA1 PDHB PDLIM7 PDPK1 PDS5B PEA15 PEX13 PEX5 PFAS PFDN1 PFDN2 PFDN4 PFKP PFN1 PGD PGK1 PGP PHB2 PHC3 PHF10 PHF12 PHF2 PHF20 PHF20L1 PHF23 PHF3 PHF6 PHF8 PHIP PHLPP1 PHOX2A PHOX2B PI4KA PIAS1 PIAS4 PICALM PIK3C3 PIK3CA PIK3CB PIK3R1 PIK3R2 PIM2 PITPNB PKM PKMYT1 PKN2 PKNOX1 PLAA PLAGL2 PLAUR PLCG1 PLCL2 PLK1 PLK4 PLPBP PLPPR5 PLRG1 PLXNA1 PMAIP1 PMF1 PMPCA PMPCB PNISR PNMA6A PNN PNPT1 POC1A POLA1 POLA2 POLD2 POLE2 POLG POLQ POLR1A POLR2B POLR2D POLR2F POLR2G POLR2M POLR3B POP5 POP7 POT1 POU2AF1 POU2F1 POU2F2 POU2F3 PPA2 PPAN PPARG PPAT PPHLN1 PPIE PPIG PPIH PPIL1 PPIL2 PPIL4 PPM1A PPM1B PPM1D PPM1G PPP1CA PPP1CB PPP1CC PPP1R10 PPP1R12A PPP1R15B PPP1R7 PPP2CA PPP2R1A PPP2R2A PPP2R2B PPP2R5D PPP2R5E PPP4C PPP4R1 PPP4R2 PPP4R3A PPP5C PPP6C PPP6R3 PPRC1 PPWD1 PQBP1 PRAG1 PRDM1 PRDX1 PREX1 PRIM1 PRKACA PRKAR1A PRKCE PRKCI PRKRA PRMT1 PRMT5 PRMT7 PRP4K PRPF18 PRPF19 PRPF3 PRPF38B PRPF39 PRPF4 PRPS2 PRRC2C PSENEN PSIP1 PSMA3 PSMB5 PSMB6 PSMC1 PSMC2 PSMC3 PSMC3IP PSMC4 PSMC5 PSMC6 PSMD10 PSMD11 PSMD12 PSMD13 PSMD2 PSMD3 PSMD4 PSMD6 PSMD7 PSME3 PSMG1 PSMG2 PTBP1 PTCD3 PTEN PTGES3 PTK2 PTMA PTP4A2 PTPA PTPN1 PTPN11 PTPN12 PTPN13 PTPN14 PTPN23 PUM1 PURB PWP1 PWP2 PXN QKI QRICH1 RAB10 RAB11A RAB18 RAB1A RAB1B RAB2A RAB35 RAB5C RAB6A RAB7A RABGGTA RAC1 RACGAP1 RACK1 RAD17 RAD21 RAD23B RAD50 RAD51 RAD51B RAD9A RAE1 RAF1 RAI1 RALGAPA1 RANBP1 RANBP2 RANBP3 RANBP9 RAP1B RAP2B RAP2C RAPGEF1 RAPGEF2 RAPGEF6 RAPH1 RARA RASAL2 RB1 RB1CC1 RBBP4 RBBP5 RBBP6 RBBP7 RBBP8 RBFA RBFOX2 RBL1 RBL2 RBM10 RBM12 RBM14 RBM15 RBM17 RBM19 RBM25 RBM26 RBM28 RBM33 RBM34 RBM39 RBM42 RBM47 RBM5 RBM6 RBMS1 RBMX RBPJ RBX1 RC3H1 RC3H2 RCC1 RCOR1 RELA RELB RER1 REXO2 RFC1 RFC3 RFC4 RHEB RHOA RHOG RIF1 RING1 RIOK1 RIPOR1 RLF RMI1 RMND5A RNF146 RNF20 RNF40 RNF41 RNF8 RNPC3 RNPS1 ROCK1 ROCK2 RPA1 RPA2 RPA3 RPAP1 RPAP3 RPGRIP1L RPIA RPL22 RPL22L1 RPL27A RPL28 RPL30 RPL35 RPL36A RPL41 RPL7 RPN1 RPN2 RPP38 RPP40 RPRD2 RPS10 RPS16 RPS17 RPS21 RPS25 RPS27A RPS3 RPS4X RPS6KA1 RPS6KA3 RPS7 RPTOR RRAGC RRAS2 RREB1 RRM1 RRM2 RRP9 RRS1 RSF1 RSL24D1 RSRC2 RSU1 RTEL1 RTTN RUNX1 RUNX1T1 RUNX2 RUVBL2 S100Z SAA2 SACK1H SACS SAE1 SAFB SALL1 SAMD4B SAMHD1 SAMM50 SAP130 SAR1A SARNP SART1 SART3 SASS6 SATB1 SATB2 SAV1 SBDS SBNO1 SCAF4 SCAF8 SCAP SCD SCFD1 SDC1 SDHA SDHB SDHC SDHD SEC11C SEC13 SEC23B SEC23IP SEC24C SEC31A SEC61B SEH1L SEM1 SENP2 SENP6 SENP7 SEPHS1 SERBP1 SERPINB1 SESN2 SET SETD1A SETD1B SETD2 SETD5 SETDB1 SETDB2 SF1 SF3A3 SF3B1 SF3B4 SFPQ SFTPC SGF29 SGO1 SGO2 SHC1 SHOC2 SIK2 SIK3 SIN3A SKA1 SKA3 SKI SKP2 SLBP SLC20A1 SLC22A13 SLC25A1 SLC25A3 SLC25A46 SLC2A1 SLC30A9 SLC33A1 SLC35B1 SLC38A1 SLC38A2 SLC39A1 SLC39A7 SLC3A2 SLC4A1AP SLC4A7 SLC7A1 SLC7A5 SLMAP SLTM SLU7 SMAD1 SMAD4 SMAD7 SMARCA2 SMARCA4 SMARCA5 SMARCAL1 SMARCB1 SMARCC1 SMARCC2 SMARCD1 SMARCE1 SMC1A SMC2 SMC3 SMC4 SMC5 SMG7 SMNDC1 SNAI2 SNAP23 SND1 SNRK SNRNP25 SNRNP40 SNRNP70 SNRPA SNRPA1 SNRPB SNRPB2 SNRPC SNRPD1 SNW1 SOCS5 SOD1 SOD2 SON SORT1 SOS1 SOS2 SOX10 SOX11 SOX13 SOX2 SOX4 SOX9 SP1 SP110 SP3 SP4 SPAG5 SPC24 SPC25 SPDEF SPECC1L SPEN SPI1 SPIN1 SPOP SPPL3 SPRED1 SPRED2 SPTAN1 SPTLC2 SRBD1 SRCAP SREBF1 SREBF2 SREK1 SRP9 SRPRA SRRM1 SRRM2 SRRT SRSF1 SRSF10 SRSF11 SRSF2 SRSF4 SRSF5 SRSF6 SRSF7 SRSF9 SS18 SSB SSBP1 SSR2 STAG1 STAG2 STAMBP STARD7 STAT2 STAT3 STEAP3 STK10 STK11 STK17B STK24 STK32B STK38 STOML2 STRAP STRN3 STUB1 STX18 STX4 STXBP3 SUB1 SUCLG1 SUDS3 SUFU SUGP1 SUMO1 SUMO2 SUPT20H SUPT4H1 SUPT5H SUPT6H SUPV3L1 SURF4 SUZ12 SVIL SYMPK SYNCRIP SYNJ2 SYVN1 SZRD1 TAB2 TACC3 TADA2A TADA2B TADA3 TAF1 TAF10 TAF11 TAF13 TAF15 TAF2 TAF3 TAF4 TAF5 TAF8 TALDO1 TAMM41 TANC1 TAOK1 TAOK2 TARDBP TAX1BP1 TBC1D10A TBC1D10B TBC1D14 TBC1D17 TBC1D31 TBCE TBK1 TBL1XR1 TBL3 TBP TBX2 TBX3 TCEA1 TCERG1 TCF12 TCF20 TCF3 TCF4 TCF7 TCF7L2 TCOF1 TCP1 TDP2 TDRD7 TEAD1 TEAD3 TEAD4 TFAM TFAP2A TFAP2C TFAP4 TFDP1 TFDP2 TFG TFIP11 TFRC TGFBR1 TGIF1 TGIF2 THAP11 THOC3 THOC5 THOC6 THOC7 THRAP3 TIAL1 TIMELESS TIMM13 TIMM17A TIMM22 TIMM44 TIMM8A TIMMDC1 TINF2 TIPARP TJP1 TLE3 TLE4 TLK2 TLN1 TLNRD1 TLX2 TM2D2 TM9SF2 TM9SF3 TMED10 TMED2 TMEM168 TMEM209 TMEM41A TMOD3 TNFAIP3 TNFRSF10B TNFSF10 TNIP1 TNKS2 TNPO1 TNPO3 TNRC6A TNRC6B TNS3 TONSL TOP1 TOP2A TOP2B TOPBP1 TOX4 TP53 TP53BP1 TP53BP2 TP63 TP73 TPM3 TPR TPT1 TPX2 TRA2A TRA2B TRAF3 TRAIP TRAPPC8 TRIM28 TRIM33 TRIM37 TRIM8 TRIO TRIP12 TRIP13 TRIR TRMT10C TRPA1 TRPM7 TRPS1 TRRAP TRUB2 TSC1 TSC2 TSC22D2 TSG101 TTC1 TTC27 TTC7A TTF1 TTF2 TTK TUBA1B TUBB TUBB4B TUBG1 TUBGCP3 TUFM TXN TXNDC17 TXNL1 TXNRD1 TYMS U2SURP UBA1 UBA2 UBA3 UBA5 UBA6 UBAP2L UBC UBE2A UBE2C UBE2D2 UBE2D3 UBE2E1 UBE2G2 UBE2H UBE2J1 UBE2J2 UBE2L3 UBE2M UBE2N UBE2Q1 UBE2R2 UBE2S UBE3A UBE4B UBL7 UBP1 UBQLN1 UBR1 UBR2 UBR3 UBR4 UBR5 UBTF UCHL5 UFC1 UFM1 UMPS UQCRB UQCRC1 UQCRC2 UQCRQ URB1 URB2 UROD USE1 USF2 USP1 USP10 USP14 USP15 USP25 USP28 USP34 USP37 USP46 USP7 USP8 USP9X USPL1 UTP14A UTP15 UTP18 UTP4 UXT VAPA VARS2 VCL VCP VDAC2 VEZT VMP1 VPS13D VPS16 VPS25 VPS26A VPS29 VPS35 VPS36 VPS4A VPS4B VPS52 WAC WBP11 WDFY1 WDHD1 WDR1 WDR12 WDR20 WDR24 WDR26 WDR3 WDR33 WDR36 WDR43 WDR44 WDR46 WDR48 WDR5 WDR6 WDR7 WDR70 WDR75 WDR77 WDR82 WDR90 WEE1 WNK1 WRN WSB1 WSB2 WT1 WTAP WWTR1 XPO1 XPO4 XPO7 XPOT XPR1 XRN1 YAF2 YAP1 YBX1 YEATS2 YES1 YIPF5 YME1L1 YWHAB YWHAE YWHAQ YWHAZ YY1 ZBTB10 ZBTB14 ZBTB18 ZBTB7A ZBTB7B ZC3H13 ZC3H18 ZC3H7A ZC3HC1 ZCRB1 ZDHHC5 ZEB1 ZEB2 ZFC3H1 ZFP36L1 ZFP36L2 ZFR ZFX ZMIZ1 ZMYM4 ZNF148 ZNF217 ZNF236 ZNF281 ZNF384 ZNF460 ZNF571 ZNF638 ZNF652 ZNF703 ZNF746 ZNHIT1 ZRANB1 ZRSR2 ZSWIM8 ZWINT ZZZ3
Column: 41698_2026_1640_MOESM4_ESM.xlsx-Scores_Proteomics_Dataset_1-perturbagen; 41698_2026_1640_MOESM4_ESM.xlsx-Scores_Proteomics_Dataset_2-perturbagen

Genes (2219): AAAS AAMP AARS2 ABCB7 ABCE1 ABCF1 ABI1 ABL1 ABLIM3 ABR ACACA ACAD9 ACIN1 ACLY ACO2 ACOT7 ACOX1 ACSL3 ACSL4 ACTB ACTG1 ACTL6A ACTN4 ACTR10 ACTR1A ACTR2 ACTR3 ACTR5 ACTR6 ACTR8 ADAR ADCY1 ADIPOR1 ADNP ADPGK ADRM1 ADSL AFDN AFF1 AFF2 AFG3L2 AGO2 AGPAT1 AHCTF1 AHCY AHCYL1 AHR AIFM1 AIP AJUBA AKT1 AKT2 ALAS1 ALDH18A1 ALDOA ALG5 ALYREF AMBRA1 AMD1 AMOTL2 ANAPC15 ANAPC4 ANAPC5 ANKRD11 ANKRD17 ANLN ANP32A ANP32B AP1B1 AP1G1 AP1S1 AP2A2 AP2M1 AP2S1 APC API5 AR ARCN1 ARF1 ARF4 ARF5 ARF6 ARGLU1 ARHGAP1 ARHGAP11A ARHGAP17 ARHGAP21 ARHGAP29 ARHGAP35 ARHGAP45 ARHGAP5 ARHGEF12 ARHGEF28 ARHGEF7 ARID1A ARID1B ARID2 ARID3A ARID4A ARID4B ARIH1 ARIH2 ARL8B ARNT ARPC2 ARPC4 ARPP19 ASAP1 ASAP2 ASCC3 ASCL1 ASF1A ASF1B ASH1L ASH2L ASNS ASPM ASXL1 ATAD3A ATF4 ATF7IP ATG5 ATL2 ATM ATOX1 ATP13A3 ATP1A1 ATP1B3 ATP2A2 ATP2B1 ATP6AP1 ATP6V0A1 ATP6V0A2 ATP6V0B ATP6V0C ATP6V0D1 ATP6V1A ATP6V1B2 ATP6V1H ATR ATRN ATRX ATXN2L ATXN7 AUP1 AURKA AURKB AVEN AXIN1 AZIN1 B4GALT5 BAG6 BAMBI BAP1 BARD1 BAZ1A BAZ1B BAZ2A BCAR1 BCAR3 BCAS2 BCCIP BCL2 BCL2L1 BCL2L10 BCL6 BCL9L BCLAF1 BCOR BCR BCS1L BDP1 BECN1 BICRA BIRC2 BIRC5 BIRC6 BLM BMI1 BMPR1A BMPR2 BNC2 BOP1 BPTF BRAF BRAP BRCA1 BRCA2 BRD1 BRD2 BRD3 BRD4 BRD7 BRD8 BRD9 BRF1 BRIX1 BRK1 BRPF1 BSG BTAF1 BTF3 BUB1 BUB1B BUB3 BUD13 C19orf53 C1QBP C21orf58 C3orf38 CAB39 CAD CALHM3 CAND1 CAP1 CAPRIN1 CAPZB CARHSP1 CARM1 CASP8 CASZ1 CBFB CBL CBLL1 CCAR1 CCDC22 CCDC51 CCDC6 CCNA2 CCNB1 CCND1 CCND2 CCND3 CCNE1 CCNE2 CCNF CCNG1 CCNI CCNK CCNL1 CCNT1 CCS CCSAP CCT3 CCT4 CCT5 CCT6A CD151 CD44 CDC16 CDC23 CDC25A CDC25B CDC26 CDC37 CDC40 CDC42 CDC7 CDCA5 CDH2 CDIPT CDK1 CDK12 CDK13 CDK2 CDK4 CDK6 CDKN1A CDKN1B CDKN2AIP CDKN2C CDX2 CDYL CEACAM7 CEBPA CEBPB CEBPE CEBPZ CELF1 CENPA CENPC CENPE CENPF CENPH CENPI CENPT CENPW CEP120 CEP192 CEP55 CEP57 CEP78 CFL1 CFLAR CHAF1A CHAMP1 CHCHD2 CHCHD3 CHD1 CHD2 CHD4 CHD6 CHD7 CHD8 CHEK1 CHEK2 CHERP CHKA CHMP2A CHMP3 CHMP6 CHMP7 CHTF18 CHTOP CHUK CIC CISH CIT CKAP2 CKAP5 CKS1B CLCN7 CLINT1 CLK3 CLNS1A CLPB CLPP CLPX CLSPN CLTC CLUH CMIP CMPK1 CMTR1 CNBP CNGB3 CNOT10 CNOT3 CNOT4 CNOT7 CNOT8 CNOT9 COG1 COG5 COG7 COL1A1 COMMD10 COMT COPA COPB1 COPB2 COPE COPG1 COPS2 COPS3 COPS4 COPS5 COPS6 COPS7A COPS8 COPZ1 COQ10B CORO1C COX11 COX4I1 COX5B COX7A2L COX7C CPD CPSF1 CPSF4 CPSF7 CRAMP1 CRB3 CREB1 CREBBP CRK CRKL CRLS1 CRTC3 CRYAB CS CSDE1 CSE1L CSF2RB CSK CSNK1A1 CSNK1D CSNK2A1 CSNK2A2 CSNK2B CSTF2 CSTF2T CSTF3 CTBP1 CTBP2 CTCF CTDNEP1 CTDP1 CTDSP1 CTDSPL2 CTNNB1 CTNNBL1 CTNND1 CTR9 CTSL CTU2 CUL1 CUL2 CUL3 CUL4A CUL4B CUL5 CUX1 CWC22 CXXC1 CYB5B CYB5R4 CYC1 CYLD CYP2B6 DACH1 DAXX DAZAP1 DBF4 DCAF5 DCAF7 DCHS2 DCK DCPS DCTN1 DCTN3 DCTN6 DDA1 DDB1 DDI2 DDX17 DDX18 DDX19A DDX21 DDX23 DDX24 DDX27 DDX39A DDX39B DDX3X DDX41 DDX42 DDX46 DDX5 DDX51 DDX54 DDX6 DEK DENR DEPDC5 DET1 DGCR8 DGKD DHODH DHPS DHX30 DHX33 DHX36 DHX38 DHX9 DIAPH2 DIAPH3 DICER1 DIDO1 DIMT1 DIS3 DKC1 DLAT DLD DLG5 DLGAP5 DLST DMAP1 DMTF1 DMXL1 DNAAF5 DNAJA2 DNAJA3 DNAJC11 DNAJC19 DNAJC4 DNAJC7 DNM1L DNM2 DNMT3L DOCK5 DPF2 DPY30 DR1 DROSHA DUSP10 DUSP4 DYNC1I2 DYNLRB1 DYRK1A E2F1 E2F2 E2F3 E2F4 E2F7 EAF1 EAF2 EBF1 ECHS1 ECT2 EDC4 EDF1 EED EEF1A1 EEF1G EGFR EGLN1 EHBP1 EHF EHMT1 EHMT2 EIF1 EIF2AK1 EIF2AK2 EIF2AK4 EIF2B2 EIF2B3 EIF2B4 EIF2B5 EIF2S3 EIF3A EIF3B EIF3D EIF3E EIF3F EIF3G EIF3H EIF3J EIF3L EIF3M EIF4A1 EIF4A3 EIF4E EIF4E2 EIF4G1 EIF4G2 EIF4H EIF5 EIF5A EIF6 EIPR1 ELANE ELAVL1 ELF1 ELF2 ELK3 ELL ELOB ELOF1 ELP4 ELP5 EMC7 ENAM ENO1 ENSA ENY2 EP300 EP400 EPAS1 EPB41L2 EPC2 EPHA2 EPS8L1 ERBB2 ERBB3 ERCC2 ERH ERP44 ESCO1 ESF1 ESR1 ESRP1 ESRRA ESYT1 ETS1 ETV3 ETV5 ETV6 EWSR1 EXOC8 EXOSC1 EXOSC5 EXOSC6 EXOSC8 EZH2 EZR FADD FAM120A FAM53C FANCA FANCD2 FANCI FANCM FASN FASTKD5 FAU FBXL5 FBXO11 FBXO42 FBXO5 FBXW11 FBXW7 FCHO2 FDPS FECH FERMT1 FERMT2 FGFR1 FGFR2 FGFR3 FHL2 FIBP FIG4 FIP1L1 FKBP1A FLI1 FLII FLT3 FLVCR1 FNBP4 FNDC3B FNIP1 FNTA FOCAD FOSL1 FOSL2 FOXA1 FOXA2 FOXF1 FOXK1 FOXM1 FOXP1 FOXP4 FOXR2 FRS2 FRYL FTO FTSJ3 FUBP1 FURIN FUS FXN FXR1 FZD5 G3BP1 G6PD GAB1 GAB2 GAB3 GABPB1 GAK GAN GAPDH GAR1 GART GATA2 GATA3 GATA6 GATAD2A GATAD2B GBF1 GCLC GCN1 GEMIN5 GGH GGPS1 GH1 GINS1 GINS2 GIT1 GLB1L3 GLE1 GLI1 GLIS3 GLS GLUL GMEB1 GMNN GNA11 GNA13 GNAI2 GNB1 GNB2 GNG5 GNL2 GNL3L GOLGA7 GORASP2 GOT1 GOT2 GPATCH1 GPI GPN3 GPS1 GPS2 GPX4 GRAP2 GRB2 GRHL2 GRK2 GRPEL1 GRSF1 GSE1 GSK3A GSK3B GSPT1 GSX2 GTF2F1 GTF2H5 GTF2I GTF3A GTF3C1 GTF3C2 GTF3C3 GTPBP10 GTSE1 GUK1 HACE1 HADHB HAND2 HARS2 HAT1 HAUS1 HAUS2 HAUS3 HAUS6 HAX1 HBS1L HCCS HDAC1 HDAC2 HDAC3 HDAC4 HDAC7 HEATR1 HECTD1 HELZ HEPACAM HERC6 HERPUD1 HGS HIC1 HIF1A HIF1AN HIKESHI HIRA HIVEP2 HK2 HM13 HMG20A HMGB1 HMMR HMX3 HNF1A HNF1B HNF4A HNF4G HNRNPA1 HNRNPA2B1 HNRNPA3 HNRNPC HNRNPD HNRNPDL HNRNPF HNRNPH1 HNRNPK HNRNPL HNRNPM HNRNPR HNRNPU HNRNPUL1 HOXB13 HRAS HS2ST1 HSD17B10 HSD17B12 HSF1 HSP90AB1 HSP90B1 HSPA14 HSPA4 HSPA8 HSPA9 HSPD1 HSPE1 HTATSF1 HTRA2 HTT HUS1 HUWE1 HYKK HYOU1 IARS2 ICE2 IDH3A IER3IP1 IFNAR1 IGBP1 IGF1R IK IKBKB IKZF1 IKZF2 IKZF3 ILF2 ILF3 ILK IMMT IMP4 IMPDH2 INCENP ING2 ING3 INO80 INO80B INO80D INPP5A INPPL1 INSR INTS12 INTS6L INTS7 INTS8 INTS9 IPO11 IPO13 IPO4 IPO5 IPO7 IPO9 IQGAP1 IQGAP3 IREB2 IRF2 IRF2BP2 IRF4 IRF6 IRF8 IRS1 IRS2 IRS4 IRX5 ISCA1 ISCA2 ISG15 IST1 ISY1 ITCH ITGA3 ITGAV ITGB1 ITGB3 ITGB5 JADE2 JADE3 JAK1 JAK3 JDP2 JMJD1C JOSD1 JUN JUNB JUP KANSL1 KANSL3 KAT2A KAT6A KAT7 KAT8 KATNB1 KAZN KBTBD2 KCMF1 KCTD10 KCTD5 KCTD8 KDM1A KDM2A KDM2B KDM3B KDM4A KDM5C KDM6A KDM7A KEAP1 KHDRBS1 KHSRP KIDINS220 KIF11 KIF14 KIF15 KIF18A KIF18B KIF20A KIF20B KIF22 KIF23 KIF2A KIF2C KIF4A KIFC1 KIRREL1 KIT KLB KLF16 KLF5 KLF6 KLHDC3 KLHL20 KLHL7 KLHL9 KMT2A KMT2B KMT2C KMT2D KMT2E KMT5B KNL1 KNTC1 KPNA2 KPNA4 KPNA6 KPNB1 KRAS KRR1 KRT18 KRTCAP2 L3MBTL3 LAMA3 LAMTOR2 LARP1 LARP4 LARP4B LARP7 LAS1L LASP1 LATS2 LCMT1 LCOR LDB1 LDHA LDLRAP1 LEF1 LEMD3 LENG8 LEO1 LIFR LIG1 LIMD1 LIN52 LLGL2 LMNA LMNB1 LMO2 LMX1B LONP1 LPAR1 LRP8 LRPPRC LSM10 LSM12 LSM3 LSM6 LSM7 LTBP4 LTV1 LUC7L2 MAD1L1 MAD2L2 MAEA MAF MAF1 MAGEA6 MAGOH MAGOHB MALT1 MAML2 MAP2K1 MAP2K3 MAP3K1 MAP3K2 MAP3K4 MAP3K7 MAP4K4 MAP7D1 MAPK1 MAPK14 MAPK6 MAPKAP1 MAPKAPK2 MAPRE1 MARF1 MARK2 MARK3 MAST2 MASTL MAT2A MATR3 MAU2 MAX MBD2 MBD3 MBD6 MBNL1 MBTD1 MCEMP1 MCL1 MCM10 MCM2 MCM3AP MCM4 MCM7 MCRS1 MDC1 MDH2 MDM2 MDM4 MDN1 MEAF6 MECOM MED1 MED10 MED11 MED12 MED13 MED13L MED14 MED15 MED16 MED19 MED20 MED22 MED23 MED24 MED25 MED26 MED28 MED30 MED7 MED8 MED9 MEF2C MEF2D MEIS2 MELK MEN1 MET METAP1 METAP2 METTL3 MGA MIB1 MIDN MIOS MITF MLLT1 MLLT10 MLST8 MMGT1 MMP19 MMS22L MNT MORF4L1 MPHOSPH10 MPHOSPH8 MPRIP MRGBP MRPL1 MRPL10 MRPL11 MRPL12 MRPL13 MRPL15 MRPL17 MRPL18 MRPL19 MRPL20 MRPL21 MRPL22 MRPL24 MRPL3 MRPL32 MRPL34 MRPL35 MRPL37 MRPL38 MRPL39 MRPL4 MRPL40 MRPL52 MRPL58 MRPL9 MRPS10 MRPS11 MRPS14 MRPS15 MRPS17 MRPS18C MRPS2 MRPS22 MRPS23 MRPS24 MRPS28 MRPS31 MRPS33 MRPS34 MRPS5 MRPS9 MRTO4 MSI2 MSN MTA2 MTCH2 MTF2 MTHFD1 MTMR9 MTO1 MTOR MTRF1L MVD MYB MYBBP1A MYBL1 MYBL2 MYC MYCN MYH9 MYL12B MYL6 MYO10 MYO9A MYO9B MYOD1 NAA10 NAA15 NAA25 NAA30 NAA35 NAA50 NABP2 NACA NACA2 NACC1 NAE1 NAF1 NAMPT NANS NAPA NARS2 NASP NAT10 NAV2 NCAPD3 NCAPG2 NCBP1 NCBP2 NCKAP1 NCOA2 NCOA3 NCOA4 NCOA5 NCOA6 NCOR1 NCOR2 NCSTN NDC1 NDC80 NDUFA10 NDUFA11 NDUFA13 NDUFA2 NDUFA5 NDUFA6 NDUFA8 NDUFA9 NDUFAB1 NDUFAF5 NDUFB5 NDUFB7 NDUFS1 NDUFS2 NDUFS5 NDUFS7 NDUFS8 NDUFV1 NDUFV2 NEDD1 NEDD4L NEDD8 NEK1 NELFB NELFE NEMF NEUROD1 NF1 NF2 NFAT5 NFATC2 NFE2L1 NFE2L2 NFIB NFIC NFIX NFKB1 NFKB2 NFRKB NFS1 NFU1 NFYA NFYB NIFK NIP7 NIPBL NKAP NKTR NLE1 NMT1 NOB1 NOC2L NOC4L NOL6 NOL7 NOL8 NOLC1 NOM1 NONO NOP2 NOP53 NOP58 NOP9 NOSIP NPAT NPC1 NPEPPS NPLOC4 NPM1 NR1H2 NR2F2 NRAS NRBP1 NRF1 NRK NSD1 NSD2 NSD3 NSF NSL1 NSMCE1 NSMCE3 NSMCE4A NUCLEOLIN NUDC NUMA1 NUP133 NUP155 NUP160 NUP205 NUP214 NUP35 NUP43 NUP50 NUP54 NUP58 NUP85 NUP93 NUP98 NXF1 NXT1 ODC1 OGDH OGT OIP5 OPA1 OR13G1 OR51V1 ORC1 ORC6 OSER1 OSGEP OSTC OTUB1 OTUD5 OXA1L PABPC1 PABPC4 PABPN1 PAFAH1B1 PAICS PAK1IP1 PAK2 PALB2 PAM16 PAN3 PAPOLA PARD3 PARD6B PARL PARN PASD1 PAWR PAX5 PAX8 PAXBP1 PBRM1 PBX1 PCBP1 PCBP2 PCGF3 PCM1 PCNA PCNT PDAP1 PDCD10 PDCD11 PDCD5 PDCD6 PDCD6IP PDE7A PDGFRA PDHA1 PDHB PDLIM7 PDPK1 PDS5B PEA15 PEX13 PEX5 PFAS PFDN1 PFDN2 PFDN4 PFKP PFN1 PGD PGK1 PGP PHB2 PHC3 PHF10 PHF12 PHF2 PHF20 PHF20L1 PHF23 PHF3 PHF6 PHF8 PHIP PHLPP1 PHOX2A PHOX2B PI4KA PIAS1 PIAS4 PICALM PIK3C3 PIK3CA PIK3CB PIK3R1 PIK3R2 PIM2 PITPNB PKM PKMYT1 PKN2 PKNOX1 PLAA PLAGL2 PLAUR PLCG1 PLCL2 PLK1 PLK4 PLPBP PLPPR5 PLRG1 PLXNA1 PMAIP1 PMF1 PMPCA PMPCB PNISR PNMA6A PNN PNPT1 POC1A POLA1 POLA2 POLD2 POLE2 POLG POLQ POLR1A POLR2B POLR2D POLR2F POLR2G POLR2M POLR3B POP5 POP7 POT1 POU2AF1 POU2F1 POU2F2 POU2F3 PPA2 PPAN PPARG PPAT PPHLN1 PPIE PPIG PPIH PPIL1 PPIL2 PPIL4 PPM1A PPM1B PPM1D PPM1G PPP1CA PPP1CB PPP1CC PPP1R10 PPP1R12A PPP1R15B PPP1R7 PPP2CA PPP2R1A PPP2R2A PPP2R2B PPP2R5D PPP2R5E PPP4C PPP4R1 PPP4R2 PPP4R3A PPP5C PPP6C PPP6R3 PPRC1 PPWD1 PQBP1 PRAG1 PRDM1 PRDX1 PREX1 PRIM1 PRKACA PRKAR1A PRKCE PRKCI PRKRA PRMT1 PRMT5 PRMT7 PRP4K PRPF18 PRPF19 PRPF3 PRPF38B PRPF39 PRPF4 PRPS2 PRRC2C PSENEN PSIP1 PSMA3 PSMB5 PSMB6 PSMC1 PSMC2 PSMC3 PSMC3IP PSMC4 PSMC5 PSMC6 PSMD10 PSMD11 PSMD12 PSMD13 PSMD2 PSMD3 PSMD4 PSMD6 PSMD7 PSME3 PSMG1 PSMG2 PTBP1 PTCD3 PTEN PTGES3 PTK2 PTMA PTP4A2 PTPA PTPN1 PTPN11 PTPN12 PTPN13 PTPN14 PTPN23 PUM1 PURB PWP1 PWP2 PXN QKI QRICH1 RAB10 RAB11A RAB18 RAB1A RAB1B RAB2A RAB35 RAB5C RAB6A RAB7A RABGGTA RAC1 RACGAP1 RACK1 RAD17 RAD21 RAD23B RAD50 RAD51 RAD51B RAD9A RAE1 RAF1 RAI1 RALGAPA1 RANBP1 RANBP2 RANBP3 RANBP9 RAP1B RAP2B RAP2C RAPGEF1 RAPGEF2 RAPGEF6 RAPH1 RARA RASAL2 RB1 RB1CC1 RBBP4 RBBP5 RBBP6 RBBP7 RBBP8 RBFA RBFOX2 RBL1 RBL2 RBM10 RBM12 RBM14 RBM15 RBM17 RBM19 RBM25 RBM26 RBM28 RBM33 RBM34 RBM39 RBM42 RBM47 RBM5 RBM6 RBMS1 RBMX RBPJ RBX1 RC3H1 RC3H2 RCC1 RCOR1 RELA RELB RER1 REXO2 RFC1 RFC3 RFC4 RHEB RHOA RHOG RIF1 RING1 RIOK1 RIPOR1 RLF RMI1 RMND5A RNF146 RNF20 RNF40 RNF41 RNF8 RNPC3 RNPS1 ROCK1 ROCK2 RPA1 RPA2 RPA3 RPAP1 RPAP3 RPGRIP1L RPIA RPL22 RPL22L1 RPL27A RPL28 RPL30 RPL35 RPL36A RPL41 RPL7 RPN1 RPN2 RPP38 RPP40 RPRD2 RPS10 RPS16 RPS17 RPS21 RPS25 RPS27A RPS3 RPS4X RPS6KA1 RPS6KA3 RPS7 RPTOR RRAGC RRAS2 RREB1 RRM1 RRM2 RRP9 RRS1 RSF1 RSL24D1 RSRC2 RSU1 RTEL1 RTTN RUNX1 RUNX1T1 RUNX2 RUVBL2 S100Z SAA2 SACK1H SACS SAE1 SAFB SALL1 SAMD4B SAMHD1 SAMM50 SAP130 SAR1A SARNP SART1 SART3 SASS6 SATB1 SATB2 SAV1 SBDS SBNO1 SCAF4 SCAF8 SCAP SCD SCFD1 SDC1 SDHA SDHB SDHC SDHD SEC11C SEC13 SEC23B SEC23IP SEC24C SEC31A SEC61B SEH1L SEM1 SENP2 SENP6 SENP7 SEPHS1 SERBP1 SERPINB1 SESN2 SET SETD1A SETD1B SETD2 SETD5 SETDB1 SETDB2 SF1 SF3A3 SF3B1 SF3B4 SFPQ SFTPC SGF29 SGO1 SGO2 SHC1 SHOC2 SIK2 SIK3 SIN3A SKA1 SKA3 SKI SKP2 SLBP SLC20A1 SLC22A13 SLC25A1 SLC25A3 SLC25A46 SLC2A1 SLC30A9 SLC33A1 SLC35B1 SLC38A1 SLC38A2 SLC39A1 SLC39A7 SLC3A2 SLC4A1AP SLC4A7 SLC7A1 SLC7A5 SLMAP SLTM SLU7 SMAD1 SMAD4 SMAD7 SMARCA2 SMARCA4 SMARCA5 SMARCAL1 SMARCB1 SMARCC1 SMARCC2 SMARCD1 SMARCE1 SMC1A SMC2 SMC3 SMC4 SMC5 SMG7 SMNDC1 SNAI2 SNAP23 SND1 SNRK SNRNP25 SNRNP40 SNRNP70 SNRPA SNRPA1 SNRPB SNRPB2 SNRPC SNRPD1 SNW1 SOCS5 SOD1 SOD2 SON SORT1 SOS1 SOS2 SOX10 SOX11 SOX13 SOX2 SOX4 SOX9 SP1 SP110 SP3 SP4 SPAG5 SPC24 SPC25 SPDEF SPECC1L SPEN SPI1 SPIN1 SPOP SPPL3 SPRED1 SPRED2 SPTAN1 SPTLC2 SRBD1 SRCAP SREBF1 SREBF2 SREK1 SRP9 SRPRA SRRM1 SRRM2 SRRT SRSF1 SRSF10 SRSF11 SRSF2 SRSF4 SRSF5 SRSF6 SRSF7 SRSF9 SS18 SSB SSBP1 SSR2 STAG1 STAG2 STAMBP STARD7 STAT2 STAT3 STEAP3 STK10 STK11 STK17B STK24 STK32B STK38 STOML2 STRAP STRN3 STUB1 STX18 STX4 STXBP3 SUB1 SUCLG1 SUDS3 SUFU SUGP1 SUMO1 SUMO2 SUPT20H SUPT4H1 SUPT5H SUPT6H SUPV3L1 SURF4 SUZ12 SVIL SYMPK SYNCRIP SYNJ2 SYVN1 SZRD1 TAB2 TACC3 TADA2A TADA2B TADA3 TAF1 TAF10 TAF11 TAF13 TAF15 TAF2 TAF3 TAF4 TAF5 TAF8 TALDO1 TAMM41 TANC1 TAOK1 TAOK2 TARDBP TAX1BP1 TBC1D10A TBC1D10B TBC1D14 TBC1D17 TBC1D31 TBCE TBK1 TBL1XR1 TBL3 TBP TBX2 TBX3 TCEA1 TCERG1 TCF12 TCF20 TCF3 TCF4 TCF7 TCF7L2 TCOF1 TCP1 TDP2 TDRD7 TEAD1 TEAD3 TEAD4 TFAM TFAP2A TFAP2C TFAP4 TFDP1 TFDP2 TFG TFIP11 TFRC TGFBR1 TGIF1 TGIF2 THAP11 THOC3 THOC5 THOC6 THOC7 THRAP3 TIAL1 TIMELESS TIMM13 TIMM17A TIMM22 TIMM44 TIMM8A TIMMDC1 TINF2 TIPARP TJP1 TLE3 TLE4 TLK2 TLN1 TLNRD1 TLX2 TM2D2 TM9SF2 TM9SF3 TMED10 TMED2 TMEM168 TMEM209 TMEM41A TMOD3 TNFAIP3 TNFRSF10B TNFSF10 TNIP1 TNKS2 TNPO1 TNPO3 TNRC6A TNRC6B TNS3 TONSL TOP1 TOP2A TOP2B TOPBP1 TOX4 TP53 TP53BP1 TP53BP2 TP63 TP73 TPM3 TPR TPT1 TPX2 TRA2A TRA2B TRAF3 TRAIP TRAPPC8 TRIM28 TRIM33 TRIM37 TRIM8 TRIO TRIP12 TRIP13 TRIR TRMT10C TRPA1 TRPM7 TRPS1 TRRAP TRUB2 TSC1 TSC2 TSC22D2 TSG101 TTC1 TTC27 TTC7A TTF1 TTF2 TTK TUBA1B TUBB TUBB4B TUBG1 TUBGCP3 TUFM TXN TXNDC17 TXNL1 TXNRD1 TYMS U2SURP UBA1 UBA2 UBA3 UBA5 UBA6 UBAP2L UBC UBE2A UBE2C UBE2D2 UBE2D3 UBE2E1 UBE2G2 UBE2H UBE2J1 UBE2J2 UBE2L3 UBE2M UBE2N UBE2Q1 UBE2R2 UBE2S UBE3A UBE4B UBL7 UBP1 UBQLN1 UBR1 UBR2 UBR3 UBR4 UBR5 UBTF UCHL5 UFC1 UFM1 UMPS UQCRB UQCRC1 UQCRC2 UQCRQ URB1 URB2 UROD USE1 USF2 USP1 USP10 USP14 USP15 USP25 USP28 USP34 USP37 USP46 USP7 USP8 USP9X USPL1 UTP14A UTP15 UTP18 UTP4 UXT VAPA VARS2 VCL VCP VDAC2 VEZT VMP1 VPS13D VPS16 VPS25 VPS26A VPS29 VPS35 VPS36 VPS4A VPS4B VPS52 WAC WBP11 WDFY1 WDHD1 WDR1 WDR12 WDR20 WDR24 WDR26 WDR3 WDR33 WDR36 WDR43 WDR44 WDR46 WDR48 WDR5 WDR6 WDR7 WDR70 WDR75 WDR77 WDR82 WDR90 WEE1 WNK1 WRN WSB1 WSB2 WT1 WTAP WWTR1 XPO1 XPO4 XPO7 XPOT XPR1 XRN1 YAF2 YAP1 YBX1 YEATS2 YES1 YIPF5 YME1L1 YWHAB YWHAE YWHAQ YWHAZ YY1 ZBTB10 ZBTB14 ZBTB18 ZBTB7A ZBTB7B ZC3H13 ZC3H18 ZC3H7A ZC3HC1 ZCRB1 ZDHHC5 ZEB1 ZEB2 ZFC3H1 ZFP36L1 ZFP36L2 ZFR ZFX ZMIZ1 ZMYM4 ZNF148 ZNF217 ZNF236 ZNF281 ZNF384 ZNF460 ZNF571 ZNF638 ZNF652 ZNF703 ZNF746 ZNHIT1 ZRANB1 ZRSR2 ZSWIM8 ZWINT ZZZ3
Column: 41698_2026_1640_MOESM5_ESM.xlsx-CellLineRNAi-perturbagens; 41698_2026_1640_MOESM5_ESM.xlsx-CellLineCRISPR-perturbagens

Paper: PMC13789914
